Paper: PMC11134327
Source: Rummagene, which extracts columns of genes from supplementary tables. Genes are given as human symbols even where the study used another organism, and not in the table's order.

Column: SC-015-D4SC01716A-s001.pdf-0-Page
Genes (11): RPS13, RPS15, RPS16, RPS17, RPS18, RPS19, RPS20, RPS21, RPS23, RPS24, RPS25
